Paper: PMC10690766
Gene lists read by software from the paper's tables and supplementary files (Rummagene). Names were converted to human gene symbols, whatever the organism studied; row order is not kept.

Column: Table2.DOCX-0-Gene
Caption: Click here for additional data file
Genes (5): ABCB1 ASNS CEP72 CYP3A5 GRIA1
